Gene lists read by software from the paper's tables and supplementary files (Rummagene). Names were converted to human gene symbols, whatever the organism studied; row order is not kept.

Genes (24): RAB23 PLA2G6 RGS7BP DBT HPDL IFNW1 MT1B CAP2 TAS2R8 TNNC2 SCGB2A2 RECQL CACNA1H WIPI1 HACD4 UBE2D2 STAT6 VPS72 ZHX1 EHD3 EXOC5 ARHGAP11B JMJD6 MYO18A
Column: 41388_2019_868_MOESM2_ESM.xlsx-Supplementary_Table_1-Unnamed_145
Caption: frequency of copy number gains and losses recapitulated findings from previous studies (Supplementary Fig. **1a–d**)  Supplementary Tables (PDF)

Genes (21): COQ3 GADD45A ITSN2 TOP1 UBD PUF60 SMG8 EXOC7 AGBL4 DPH6 TGFBR3 MAP3K11 IL11RA TAS2R7 VDAC1 SUOX CYP46A1 ZNHIT3 MT1E TPST2 BAIAP3
Column: 41388_2019_868_MOESM2_ESM.xlsx-Supplementary_Table_1-Unnamed_146
Caption: frequency of copy number gains and losses recapitulated findings from previous studies (Supplementary Fig. **1a–d**)  Supplementary Tables (PDF)

Genes (25): RPL41 SYT1 MT1F ABCA6 ZHX2 GPX8 RHBDL1 WNT8A PHIP CFAP96 SCGN CCDC32 INSL4 MEMO1 TAS2R13 RPL23 TSHB DDOST PAPOLA TMEM100 GALR3 TMEM215 MFSD2A TPD52L2 KMT2A
Column: 41388_2019_868_MOESM2_ESM.xlsx-Supplementary_Table_1-Unnamed_147
Caption: frequency of copy number gains and losses recapitulated findings from previous studies (Supplementary Fig. **1a–d**)  Supplementary Tables (PDF)

Genes (23): TAC3 XRCC4 ABCA5 NIPSNAP1 MMP1 TTC4 PLPP6 DENND3 ACOT2 FARS2 UBE2V1 TAS2R10 JAK2 RPS26 RSAD1 SOBP GOSR1 KNSTRN LSM10 TRAPPC12 CLDN6 MT1G DHX9
Column: 41388_2019_868_MOESM2_ESM.xlsx-Supplementary_Table_1-Unnamed_148
Caption: frequency of copy number gains and losses recapitulated findings from previous studies (Supplementary Fig. **1a–d**)  Supplementary Tables (PDF)

Genes (23): YWHAB DHCR24 ASB3 ZC3H3 TSPAN31 APOL1 SMIM15 TAS2R14 BMF MMP3 CLDN9 TMED10 MT1H SLC17A3 KCTD2 TUFT1 GALNTL6 CCL4L1 LCN1 TBX5 ST8SIA4 AKIRIN2 LRRC59
Column: 41388_2019_868_MOESM2_ESM.xlsx-Supplementary_Table_1-Unnamed_149
Caption: frequency of copy number gains and losses recapitulated findings from previous studies (Supplementary Fig. **1a–d**)  Supplementary Tables (PDF)

Genes (19): THOC5 WBP2 PKMYT1 MMP7 SCN8A FRG2 DIO1 CRIM1 NR1D1 TBX3 PTPN21 REEP5 EFR3A SHF LCN2 USP1 CLEC4A QRSL1 RPP40
Column: 41388_2019_868_MOESM2_ESM.xlsx-Supplementary_Table_1-Unnamed_150
Caption: frequency of copy number gains and losses recapitulated findings from previous studies (Supplementary Fig. **1a–d**)  Supplementary Tables (PDF)

Genes (20): DUOXA1 TRIM31 ERG28 TRAF4 SERF1A ZNF133 MT1M HNF1A HEBP1 EIF3D PIGQ DPH2 SHMT2 MMP8 LMX1B PRR11 DNAJC27 SULF1 VCAM1 CDC42EP4
Column: 41388_2019_868_MOESM2_ESM.xlsx-Supplementary_Table_1-Unnamed_151
Caption: frequency of copy number gains and losses recapitulated findings from previous studies (Supplementary Fig. **1a–d**)  Supplementary Tables (PDF)

Genes (19): GOLT1B MLLT3 NME5 ARC ST8SIA1 WNT2B TEX2 ZNF217 DPT FSCN2 ATRAID MMP10 VASH1 TDG MTMR3 BTN3A2 BLTP2 DNAJA3 MED8
Column: 41388_2019_868_MOESM2_ESM.xlsx-Supplementary_Table_1-Unnamed_152
Caption: frequency of copy number gains and losses recapitulated findings from previous studies (Supplementary Fig. **1a–d**)  Supplementary Tables (PDF)

Genes (23): ATG14 MT1X CHST14 ANKRD18B DERA DDX43 NBAS GPRC5C BOP1 MTAP TSPAN8 ULK2 TOE1 MMP12 DPYD MKKS ENC1 BSND PMEL NOL11 SYNGR3 BTN3A1 CACNA1I
Column: 41388_2019_868_MOESM2_ESM.xlsx-Supplementary_Table_1-Unnamed_153
Caption: frequency of copy number gains and losses recapitulated findings from previous studies (Supplementary Fig. **1a–d**)  Supplementary Tables (PDF)

Genes (22): DYNC2LI1 TENT5A ERMAP TMPO MT2A ZFPM2 MMP13 MUSK MED24 GDF5 BTN2A1 ZBTB1 TEX14 AP3B1 CSDE1 TOP3B TANC2 ING4 IL32 GOLM2 SLCO1A2 DR1
Column: 41388_2019_868_MOESM2_ESM.xlsx-Supplementary_Table_1-Unnamed_154
Caption: frequency of copy number gains and losses recapitulated findings from previous studies (Supplementary Fig. **1a–d**)  Supplementary Tables (PDF)

Genes (22): NR2C1 P2RX6 TUBGCP5 NAT9 SMARCC2 NCBP1 CDC50A NRM DDX47 CCDC163 SF3B6 BCL7C PDLIM4 MT3 EVI5 SNW1 CA10 NCOA3 HEY1 PSME3 MRE11 E2F2
Column: 41388_2019_868_MOESM2_ESM.xlsx-Supplementary_Table_1-Unnamed_155
Caption: frequency of copy number gains and losses recapitulated findings from previous studies (Supplementary Fig. **1a–d**)  Supplementary Tables (PDF)

Genes (22): GTF2H2C YPEL5 TRAM1 TGM7 PDE8B CDC7 MRPL51 MTNR1B SIRT5 SYNGR1 EIF1 LMBRD1 HSP90B1 ECE1 MVD NDUFA8 PITPNC1 SMARCD1 CCDC47 DMBX1 PCNX1 ATRN
Column: 41388_2019_868_MOESM2_ESM.xlsx-Supplementary_Table_1-Unnamed_156
Caption: frequency of copy number gains and losses recapitulated findings from previous studies (Supplementary Fig. **1a–d**)  Supplementary Tables (PDF)

Genes (23): NARF MIF4GD H2AC18 CATSPER2 LARGE1 CPSF3 TAOK2 RAE1 ECM1 TMCO2 NDUFB6 EIF4EBP3 TXNRD1 RAMP2 SERF1B SCRIB SOX5 MYO7A DAAM1 CLEC1B ECHDC1 MYH11 OR2B6
Column: 41388_2019_868_MOESM2_ESM.xlsx-Supplementary_Table_1-Unnamed_157
Caption: frequency of copy number gains and losses recapitulated findings from previous studies (Supplementary Fig. **1a–d**)  Supplementary Tables (PDF)

Genes (22): NHERF2 CACNG5 NCAM1 KCNQ5 PCDHGB4 SNTG2 TTLL5 ZNF684 FAM50B SNAP29 CST7 NFIB INTS2 DNAAF11 NIPA1 S1PR1 UBC SP1 CLEC1A VAT1 NUBP1 H2AC20
Column: 41388_2019_868_MOESM2_ESM.xlsx-Supplementary_Table_1-Unnamed_158
Caption: frequency of copy number gains and losses recapitulated findings from previous studies (Supplementary Fig. **1a–d**)  Supplementary Tables (PDF)

Genes (23): EDN2 STAT2 OR12D2 RARS2 C1RL CDC23 C1orf122 BCAS1 H2BC21 GTF2H2C_2 NFIL3 LY96 ATAD2B NDUFAB1 PLA2G4E RCOR1 UBE2N CACNG4 GRAP2 CASKIN2 FBXW10 NDUFC2 LITAF
Column: 41388_2019_868_MOESM2_ESM.xlsx-Supplementary_Table_1-Unnamed_159
Caption: frequency of copy number gains and losses recapitulated findings from previous studies (Supplementary Fig. **1a–d**)  Supplementary Tables (PDF)

Genes (22): TRIM69 KLRF1 NFX1 NDUFB10 H4C14 STAT6 PICK1 MARF1 UNG PHC2 HDAC3 RAD54B NDUFV1 SYNE2 P3H4 STX16 PDSS2 SAP30BP OSCP1 PCTP HEATR5B OR11A1
Column: 41388_2019_868_MOESM2_ESM.xlsx-Supplementary_Table_1-Unnamed_160
Caption: frequency of copy number gains and losses recapitulated findings from previous studies (Supplementary Fig. **1a–d**)  Supplementary Tables (PDF)

Genes (23): P4HA2 N4BP1 CLDN24 NINJ1 TMEM214 PACS2 DCAF13 CDS2 EFNA1 OR2W1 NT5C SUOX C1orf216 ZNF10 GAL3ST1 SCPEP1 WBP11 SPAG5 NDUFS8 LRRC70 NFATC3 PIP5K1A GOPC
Column: 41388_2019_868_MOESM2_ESM.xlsx-Supplementary_Table_1-Unnamed_161
Caption: frequency of copy number gains and losses recapitulated findings from previous studies (Supplementary Fig. **1a–d**)  Supplementary Tables (PDF)

Genes (22): SEC14L5 TAC3 ANGEL1 NOTCH1 SLC25A19 TNFRSF6B GTPBP1 NME3 CDR2L KLF17 EFNA3 ATG12 ZNF26 TERB2 NFRKB OR2J2 CCT6B SMIM8 SLC35F6 RNF19A TM7SF3 BCAR3
Column: 41388_2019_868_MOESM2_ESM.xlsx-Supplementary_Table_1-Unnamed_162
Caption: frequency of copy number gains and losses recapitulated findings from previous studies (Supplementary Fig. **1a–d**)  Supplementary Tables (PDF)

Genes (22): OR2H1 ANXA9 GRAP APOBEC3B SHISAL2B VIRMA TMEM125 NREP ZNF84 MATN4 NME4 HEATR6 LYRM2 SLCO1C1 TARBP2 PPP1R13B EFNA4 NPR2 TRMT61B NNMT ZNF646 MRPS7
Column: 41388_2019_868_MOESM2_ESM.xlsx-Supplementary_Table_1-Unnamed_163
Caption: frequency of copy number gains and losses recapitulated findings from previous studies (Supplementary Fig. **1a–d**)  Supplementary Tables (PDF)

Genes (20): KNCN RNFT1 RGS22 RAB11FIP3 SNX14 NPAT DPM1 RAB36 TMBIM6 PLEKHA5 ZNF140 MRPS18B NTHL1 TTF2 SRBD1 CELSR2 DNAI2 STARD3 NTRK2 DICER1
Column: 41388_2019_868_MOESM2_ESM.xlsx-Supplementary_Table_1-Unnamed_164
Caption: frequency of copy number gains and losses recapitulated findings from previous studies (Supplementary Fig. **1a–d**)  Supplementary Tables (PDF)

Genes (23): NTN3 ZFYVE26 SMURF2 ITGA10 TMCO5A DDX52 CCN5 CCP110 FBXL6 MOB3C WASHC1 TFCP2 HOMER1 SERINC1 ROR2 YEATS4 JPT1 MYLIP NRGN CELSR1 MANSC1 ELAVL4 ASXL2
Column: 41388_2019_868_MOESM2_ESM.xlsx-Supplementary_Table_1-Unnamed_165
Caption: frequency of copy number gains and losses recapitulated findings from previous studies (Supplementary Fig. **1a–d**)  Supplementary Tables (PDF)

Genes (21): SETD1A ELF3 VDR MYOT TUBD1 SPATA20 TAPBPL ODF2 HMGA2 MANEAL EIF2S2 OR1F1 ABT1 HACE1 LMO4 NUMA1 TTC9 DUSP14 ZSCAN29 PPM1F ADI1
Column: 41388_2019_868_MOESM2_ESM.xlsx-Supplementary_Table_1-Unnamed_166
Caption: frequency of copy number gains and losses recapitulated findings from previous studies (Supplementary Fig. **1a–d**)  Supplementary Tables (PDF)

Genes (22): FAM135A OPLAH WNT1 ALX1 CLDN19 FLRT2 DCXR TTBK2 OMD CDC14A MAGOHB ENSA CPNE1 OMP ARMC7 POLR1H DEPDC5 SCAMP1 NDUFAF7 AKAP10 OR2C1 IFT140
Column: 41388_2019_868_MOESM2_ESM.xlsx-Supplementary_Table_1-Unnamed_167
Caption: frequency of copy number gains and losses recapitulated findings from previous studies (Supplementary Fig. **1a–d**)  Supplementary Tables (PDF)

Genes (22): PPP6R2 TTC27 SLC35B3 PARN OGN NRG2 WNT10B PLPP3 CDK2AP1 PLEKHG3 CDAN1 NFS1 BEND3 DHX40 CFAP57 OPCML PABPC1 SYNRG FAM90A1 RNF40 TACO1 EPB41
Column: 41388_2019_868_MOESM2_ESM.xlsx-Supplementary_Table_1-Unnamed_168
Caption: frequency of copy number gains and losses recapitulated findings from previous studies (Supplementary Fig. **1a–d**)  Supplementary Tables (PDF)

Genes (22): CBFA2T2 CHMP1A OSBP AMZ2 SIPA1L1 KCNV1 BRAP RTCA SFI1 CXCL14 NUP85 MAP3K12 C1orf210 GMNN STRC CASC3 SLC30A6 TELO2 EPHA8 PLEKHG6 RRAGD ORM1
Column: 41388_2019_868_MOESM2_ESM.xlsx-Supplementary_Table_1-Unnamed_169
Caption: frequency of copy number gains and losses recapitulated findings from previous studies (Supplementary Fig. **1a–d**)  Supplementary Tables (PDF)

Genes (22): ORM2 HS3ST4 CCDC24 PDPK1 ZBED4 VAPB OVOL1 FPGT TUBA1A DCAF4 MACROH2A1 OCLN ANAPC11 DNAI7 ALLC ULK1 STAU2 IKZF3 EPHB2 MYO15B PRDM13 TBC1D7
Column: 41388_2019_868_MOESM2_ESM.xlsx-Supplementary_Table_1-Unnamed_170
Caption: frequency of copy number gains and losses recapitulated findings from previous studies (Supplementary Fig. **1a–d**)  Supplementary Tables (PDF)

Genes (21): SIRT7 HS3ST2 EPN2 BTBD19 ACSF2 PEX11B KCNK12 PAEP CCDC91 B4GALT5 EPS15 KIF26A SSPN BACH2 MTBP NRN1 P2RX3 PHKB OTUD7A EEA1 JOSD1
Column: 41388_2019_868_MOESM2_ESM.xlsx-Supplementary_Table_1-Unnamed_171
Caption: frequency of copy number gains and losses recapitulated findings from previous studies (Supplementary Fig. **1a–d**)  Supplementary Tables (PDF)

Genes (21): RBX1 TRMT11 AGO2 LYSET RNF14 KIF3B SPRED1 STYK1 P2RY2 MVP CCDC17 LIMD2 DPYSL5 PHKG2 ETV3 RASAL1 FUBP1 PTRH2 SARM1 NOL7 PAPPA
Column: 41388_2019_868_MOESM2_ESM.xlsx-Supplementary_Table_1-Unnamed_172
Caption: frequency of copy number gains and losses recapitulated findings from previous studies (Supplementary Fig. **1a–d**)  Supplementary Tables (PDF)

Genes (20): FAM8A1 AAAS BCL10 PAX5 SDK2 PKD1 DGCR2 MRPS28 EXTL1 PGBD4 NUBP2 ETNK1 DYRK2 SMAP1 PLEK2 CARTPT USP22 KCNH6 P2RY6 PSMF1
Column: 41388_2019_868_MOESM2_ESM.xlsx-Supplementary_Table_1-Unnamed_173
Caption: frequency of copy number gains and losses recapitulated findings from previous studies (Supplementary Fig. **1a–d**)  Supplementary Tables (PDF)

Genes (21): EXTL2 COMMD5 PLCG2 SNCAIP ZNF263 VMP1 GPRC5D SELENBP1 MAPDA PDCL DCDC2 CITED4 PAFAH1B2 TRIM54 SCO2 RBM39 KCNH4 SOAT2 TIMM9 FAM20A PPFIA2
Column: 41388_2019_868_MOESM2_ESM.xlsx-Supplementary_Table_1-Unnamed_174
Caption: frequency of copy number gains and losses recapitulated findings from previous studies (Supplementary Fig. **1a–d**)  Supplementary Tables (PDF)

Genes (21): LGR5 PAK1 EXD1 TMEM14C SKIC3 PPFIBP1 BCAS3 FAR2 HMGXB4 SUZ12 MRPL13 EYA3 PBX3 TTC7A TTI1 TRAP1 PLK1 DIRAS3 AGO3 POPDC3 BRIP1
Column: 41388_2019_868_MOESM2_ESM.xlsx-Supplementary_Table_1-Unnamed_175
Caption: frequency of copy number gains and losses recapitulated findings from previous studies (Supplementary Fig. **1a–d**)  Supplementary Tables (PDF)

Genes (21): MYCBPAP PC FSIP1 RDH16 AGO4 MICAL1 COQ7 ATAD2 PMM2 SNPH INTS13 TDP2 F3 SLC38A12 PCSK5 PCDHGA8 BIRC6 MAPKAPK5 TOM1 SLC16A4 MLH3
Column: 41388_2019_868_MOESM2_ESM.xlsx-Supplementary_Table_1-Unnamed_176
Caption: frequency of copy number gains and losses recapitulated findings from previous studies (Supplementary Fig. **1a–d**)  Supplementary Tables (PDF)

Genes (18): POLR2C ATF7IP DENR PCDHA9 OR2A4 PDE2A RHOV DNAL4 PGM5 CYP4Z1 KCNH5 MTNAP1 F5 NPFF PRPF3 KIDINS220 KIF2B MSLN
Column: 41388_2019_868_MOESM2_ESM.xlsx-Supplementary_Table_1-Unnamed_177
Caption: frequency of copy number gains and losses recapitulated findings from previous studies (Supplementary Fig. **1a–d**)  Supplementary Tables (PDF)

Genes (21): H2AJ PGA5 MTA3 PHF2 SLC5A9 UBR1 PPL ZFYVE16 CCDC40 OGFRL1 IGSF6 RDH16 RASSF2 USP32 F13B GFOD1 SF3A1 DHRS7B HSD17B6 SRSF11 CPSF1
Column: 41388_2019_868_MOESM2_ESM.xlsx-Supplementary_Table_1-Unnamed_178
Caption: frequency of copy number gains and losses recapitulated findings from previous studies (Supplementary Fig. **1a–d**)  Supplementary Tables (PDF)

Genes (21): FAM184A HSD17B6 PGR GPR132 VCF1 CD101 WDR35 PATL2 FOXJ2 SLFNL1 ENDOU PTPA STUB1 KRT23 PPP4C LRP12 PKDREJ WIPI1 TM9SF4 FAAH MATR3
Column: 41388_2019_868_MOESM2_ESM.xlsx-Supplementary_Table_1-Unnamed_179
Caption: frequency of copy number gains and losses recapitulated findings from previous studies (Supplementary Fig. **1a–d**)  Supplementary Tables (PDF)

Genes (20): DNAJA2 PRKCB ELOVL2 TIMELESS TMEM98 PLCB3 SMG8 RRM2B DELE1 POMT2 RDH14 OASL FABP3 LPCAT4 MANEA SPATA2 ITFG2 CYP4X1 CACNG2 PPP3R2
Column: 41388_2019_868_MOESM2_ESM.xlsx-Supplementary_Table_1-Unnamed_180
Caption: frequency of copy number gains and losses recapitulated findings from previous studies (Supplementary Fig. **1a–d**)  Supplementary Tables (PDF)

Genes (21): PPP6C COQ6 DYNLL1 GINS1 BEST4 PLA2G4F TAB1 CDKAL1 NPLOC4 NLRC4 ZFTRAF1 JAKMIP2 FCER1A BCKDK POLDIP2 GPRC5A UNK MAPK3 POLR2G LMO3 ZRANB2
Column: 41388_2019_868_MOESM2_ESM.xlsx-Supplementary_Table_1-Unnamed_181
Caption: frequency of copy number gains and losses recapitulated findings from previous studies (Supplementary Fig. **1a–d**)  Supplementary Tables (PDF)

Genes (21): OSBPL2 ARHGAP29 PAK1IP1 PRKACG PRR11 ASAP1 LRRC57 KHDC1 FCER1G PJA2 CMAS SLC25A17 FCF1 PRM1 AGBL5 CEP95 SRSF9 CYP4A22 POU2AF1 ZNF267 KRT75
Column: 41388_2019_868_MOESM2_ESM.xlsx-Supplementary_Table_1-Unnamed_182
Caption: frequency of copy number gains and losses recapitulated findings from previous studies (Supplementary Fig. **1a–d**)  Supplementary Tables (PDF)

Genes (22): MTERF3 TMEM59 DDX17 CACNG3 DDX46 MAFB CARMIL1 PPP1CA SCAF11 PRMT8 ST6GALNAC1 RDH11 GPR63 FCGR1A GALNT4 WSB1 NUTM1 PRSS3 ANKRD40 PRM2 LDAH RSPO1
Column: 41388_2019_868_MOESM2_ESM.xlsx-Supplementary_Table_1-Unnamed_183
Caption: frequency of copy number gains and losses recapitulated findings from previous studies (Supplementary Fig. **1a–d**)  Supplementary Tables (PDF)

Genes (20): ERAL1 SLC23A2 BMAL2 PRSS8 PPP2R1B STRADA EPHA10 TXNRD2 TEX2 PI15 EXOC2 CD2BP2 THADA PSMB7 SPACA1 SERPINA10 MED21 SEC22B SLC23A1 CRADD
Column: 41388_2019_868_MOESM2_ESM.xlsx-Supplementary_Table_1-Unnamed_184
Caption: frequency of copy number gains and losses recapitulated findings from previous studies (Supplementary Fig. **1a–d**)  Supplementary Tables (PDF)

Genes (22): PSMD5 HRK RIMKLA AATF FCGR2A GLRX5 CDIPT GNPDA1 PRR29 RNF146 FAM135B PARP11 RASL10A ACOT8 GPRC5C SLC24A5 ACOT13 RBKS PPP2R5B PSKH1 CHD1L DDX23
Column: 41388_2019_868_MOESM2_ESM.xlsx-Supplementary_Table_1-Unnamed_185
Caption: frequency of copy number gains and losses recapitulated findings from previous studies (Supplementary Fig. **1a–d**)  Supplementary Tables (PDF)

Genes (17): MRPL28 ANO2 PRCP TAAR8 GAS2L1 OTOP2 PSMB10 SRA1 FCGR2B PTCH1 ATL2 COX16 CST8 SLC4A8 ZC2HC1A TRIM39 TEX14
Column: 41388_2019_868_MOESM2_ESM.xlsx-Supplementary_Table_1-Unnamed_186
Caption: frequency of copy number gains and losses recapitulated findings from previous studies (Supplementary Fig. **1a–d**)  Supplementary Tables (PDF)

Genes (20): WRNIP1 PHF20L1 TTYH2 DACT1 PSMD7 FERRY3 OR4N4 FCGR3A SH3BGRL2 PRG2 TFAP2E CLCA2 ESPL1 EDIL3 ERN2 ATP9A ABCG5 WDR45B LIN7A PTGDS
Column: 41388_2019_868_MOESM2_ESM.xlsx-Supplementary_Table_1-Unnamed_187
Caption: frequency of copy number gains and losses recapitulated findings from previous studies (Supplementary Fig. **1a–d**)  Supplementary Tables (PDF)

Genes (20): ARMH1 DAZAP2 TBL3 HS2ST1 LACTB2 CERT1 PTGS1 RFPL3 THAP12 RBBP6 DUSP22 ARMC2 FCGR3B SGK2 ABCG8 FTSJ3 TIGAR SOCS2 ATP6V1D CCDC47
Column: 41388_2019_868_MOESM2_ESM.xlsx-Supplementary_Table_1-Unnamed_188
Caption: frequency of copy number gains and losses recapitulated findings from previous studies (Supplementary Fig. **1a–d**)  Supplementary Tables (PDF)

Genes (21): RPF2 RAD50 HS1BP3 PDE4DIP LPAR5 RBL2 CBX8 ZFP69 EVL LYRM4 TSLIG3B TESPA1 PTPRCAP PTPN3 SRCAP HCAR3 RBM12 HSF5 RFPL2 FDPS RMDN1
Column: 41388_2019_868_MOESM2_ESM.xlsx-Supplementary_Table_1-Unnamed_189
Caption: frequency of copy number gains and losses recapitulated findings from previous studies (Supplementary Fig. **1a–d**)  Supplementary Tables (PDF)

Genes (21): PTS AICDA RNPS1 KIF20A TIMELESS ZNF706 PTPRD MRS2 DYNLT4 RPL3L DNAJC6 C2CD5 L3MBTL3 FGR FNDC4 B9D1 OR4D2 GSKIP PLA2G4D MIF4GD ARFRP1
Column: 41388_2019_868_MOESM2_ESM.xlsx-Supplementary_Table_1-Unnamed_190
Caption: frequency of copy number gains and losses recapitulated findings from previous studies (Supplementary Fig. **1a–d**)  Supplementary Tables (PDF)

Genes (21): LHFPL2 LRIG2 FHL3 RPL13 RGS19 SLC22A23 ZBTB39 JKAMP TUBG2 MCHR2 COLEC11 RAD23B PRSS21 VPS28 MSI2 NECTIN1 NUP50 HIP1R RIMKLB INTS2 BMP8A
Column: 41388_2019_868_MOESM2_ESM.xlsx-Supplementary_Table_1-Unnamed_191
Caption: frequency of copy number gains and losses recapitulated findings from previous studies (Supplementary Fig. **1a–d**)  Supplementary Tables (PDF)

Genes (22): TOB2 RASSF9 PAN2 SVBP FAXC KLHL42 SETDB1 SIRPB1 RPS2 GOLGA6L1 TMEM97 CINP USH1G CASKIN2 BLOC1S5 CENPO APBB3 HGH1 PYGM RALGDS FOXE3 CORO1A
Column: 41388_2019_868_MOESM2_ESM.xlsx-Supplementary_Table_1-Unnamed_192
Caption: frequency of copy number gains and losses recapitulated findings from previous studies (Supplementary Fig. **1a–d**)  Supplementary Tables (PDF)

Genes (22): FOXD2 DHRS7 TEX38 RPTOR SLC16A7 ATXN2L RPS15A RGS3 KDELR3 NKIRAS2 CD300LB GJA10 PLPPR4 TROAP SYCP2 GOLGA8G NSA2 MCUR1 GALNT14 KCNK9 RAB3IL1 FAM234B
Column: 41388_2019_868_MOESM2_ESM.xlsx-Supplementary_Table_1-Unnamed_193
Caption: frequency of copy number gains and losses recapitulated findings from previous studies (Supplementary Fig. **1a–d**)  Supplementary Tables (PDF)

Genes (21): RTN4IP1 IFT27 CCDC121 RLN1 ASB2 DNM1L RRAD MRPS35 RAB6A KIF19 FLG SEPHS2 THEM6 BAHCC1 POLR3G PIWIL1 SV2A NSUN4 COA3 MYL9 KIF13A
Column: 41388_2019_868_MOESM2_ESM.xlsx-Supplementary_Table_1-Unnamed_194
Caption: frequency of copy number gains and losses recapitulated findings from previous studies (Supplementary Fig. **1a–d**)  Supplementary Tables (PDF)

Genes (20): USP36 MAP4K2 RSPO3 ZSCAN31 CABP1 PDXDC1 UBR5 IQGAP2 SMC6 RBM8A ABCC9 SIX4 CHCT1 GIT1 FMO1 RLN2 CLEC7A WFDC2 TRIOBP ACSM3
Column: 41388_2019_868_MOESM2_ESM.xlsx-Supplementary_Table_1-Unnamed_195
Caption: frequency of copy number gains and losses recapitulated findings from previous studies (Supplementary Fig. **1a–d**)  Supplementary Tables (PDF)

Genes (19): TSFM ZNF322 PSMC3IP SEC24A INSL5 ZFYVE1 WFIKKN2 NCOR2 SALL1 WNK1 SMG1 RNF213 CDC42EP1 SEC23B RAD9A FMO2 CLIP4 USP45 CYRIB
Column: 41388_2019_868_MOESM2_ESM.xlsx-Supplementary_Table_1-Unnamed_196
Caption: frequency of copy number gains and losses recapitulated findings from previous studies (Supplementary Fig. **1a–d**)  Supplementary Tables (PDF)

Genes (20): SLC22A16 SCNN1B WSCD2 TNRC6C PIGK BRD8 PLAAT4 NOP56 CTDSP2 FMO3 BHLHE41 CAMKMT RPP21 IFT38 CPSF2 DYNLL2 AZIN1 SOCS7 DMC1 RORB
Column: 41388_2019_868_MOESM2_ESM.xlsx-Supplementary_Table_1-Unnamed_197
Caption: frequency of copy number gains and losses recapitulated findings from previous studies (Supplementary Fig. **1a–d**)  Supplementary Tables (PDF)

Genes (19): RPL7A TSPAN2 OTUD6B CD300LF GEMIN6 SART3 GGA2 YAF2 KCNK10 RBM4 FMO4 TCERG1 BCL2L14 ATAT1 TVP23B RABL2B SLC25A19 PROCR SCNN1G
Column: 41388_2019_868_MOESM2_ESM.xlsx-Supplementary_Table_1-Unnamed_198
Caption: frequency of copy number gains and losses recapitulated findings from previous studies (Supplementary Fig. **1a–d**)  Supplementary Tables (PDF)

Genes (19): UBE3D RNF41 RDX MYO15A PATJ SRL CHRAC1 ARFGEF2 KNTC1 FMO5 UBE2O RPL12 HNRNPA0 NOL10 ADIPOR2 ZKSCAN3 TMEM260 CHEK2 ZNF423
Column: 41388_2019_868_MOESM2_ESM.xlsx-Supplementary_Table_1-Unnamed_199
Caption: frequency of copy number gains and losses recapitulated findings from previous studies (Supplementary Fig. **1a–d**)  Supplementary Tables (PDF)

Genes (20): GDF11 SPINK5 RBCK1 SF3B4 SLC60A2 RPS6 POTEB GDAP1 NR5A2 FBXO34 HEATR6 ZSCAN16 RELA RERGL FBXO11 MLEC NPIPB3 RAPGEFL1 PACSIN2 CCL17
Column: 41388_2019_868_MOESM2_ESM.xlsx-Supplementary_Table_1-Unnamed_200
Caption: frequency of copy number gains and losses recapitulated findings from previous studies (Supplementary Fig. **1a–d**)  Supplementary Tables (PDF)

Genes (22): CDCA4 MAPK8IP3 CCL22 RXRA GIT2 POLR3F PIPOX PLBD1 ARHGAP18 DPF2 USP18 CFAP144 RNF39 EFCAB3 SMN1 BCAS2 EXOSC4 FUCA1 FMN1 WDCP CNPY2 DUS1L
Column: 41388_2019_868_MOESM2_ESM.xlsx-Supplementary_Table_1-Unnamed_201
Caption: frequency of copy number gains and losses recapitulated findings from previous studies (Supplementary Fig. **1a–d**)  Supplementary Tables (PDF)

Genes (18): LURAP1 FN3K NRDE2 GTF3C6 WARS2 ACKR1 MORC2 CX3CL1 PDP1 CCL19 THUMPD2 CRLF3 TCFL5 TUBA1B PYROXD1 ARL6IP1 TESPA1 PRR3
Column: 41388_2019_868_MOESM2_ESM.xlsx-Supplementary_Table_1-Unnamed_202
Caption: frequency of copy number gains and losses recapitulated findings from previous studies (Supplementary Fig. **1a–d**)  Supplementary Tables (PDF)

Genes (20): RAPGEF3 ATG2B XPO6 MACF1 KIF3A MRAP2 EME1 ROM1 SIAH1 TNRC6B IFI6 CCL21 NLK CYRIA ZBTB39 CEPT1 DNAI2 CNGB3 NANOG RBBP9
Column: 41388_2019_868_MOESM2_ESM.xlsx-Supplementary_Table_1-Unnamed_203
Caption: frequency of copy number gains and losses recapitulated findings from previous studies (Supplementary Fig. **1a–d**)  Supplementary Tables (PDF)

Genes (19): RWDD2A CDK12 ANKFN1 GALE ST3GAL2 PIAS3 UBR7 SYNPO NUAK1 SET SPINT3 KATNIP LBH LY6K RPS3 SMURF2 MCRS1 HIC2 SPX
Column: 41388_2019_868_MOESM2_ESM.xlsx-Supplementary_Table_1-Unnamed_204
Caption: frequency of copy number gains and losses recapitulated findings from previous studies (Supplementary Fig. **1a–d**)  Supplementary Tables (PDF)

Genes (20): DUSP16 RBM19 SLC5A2 TXNDC5 IPO8 RHOBTB3 SPATA31H1 ESRP1 MARCHF10 GBA1 GRAMD4 KRT20 RPS6KB2 ENGASE KLHL32 VAV3 CCDC198 CLEC16A MMP24 SH3GL2
Column: 41388_2019_868_MOESM2_ESM.xlsx-Supplementary_Table_1-Unnamed_205
Caption: frequency of copy number gains and losses recapitulated findings from previous studies (Supplementary Fig. **1a–d**)  Supplementary Tables (PDF)

Genes (19): BLCAP TMEM200A YIPF4 ABLIM3 CEP112 EXD2 SLC6A2 RNF10 C6orf62 NLE1 DCTN2 MRPL38 TTLL12 RPS25 SEMA6C WNT5B SHB TMEM70 MGRN1
Column: 41388_2019_868_MOESM2_ESM.xlsx-Supplementary_Table_1-Unnamed_206
Caption: frequency of copy number gains and losses recapitulated findings from previous studies (Supplementary Fig. **1a–d**)  Supplementary Tables (PDF)

Genes (22): SLC9A5 OR5V1 ASPSCR1 SLC39A11 ZNF629 ZNF512 SC5D VRTN APOLD1 CCDC30 CGAS ELL2 CCDC9B TOMM34 PAN2 MLC1 SNAPC3 LAMTOR5 FNDC8 SLCO1B1 TYW2 GBP1
Column: 41388_2019_868_MOESM2_ESM.xlsx-Supplementary_Table_1-Unnamed_207
Caption: frequency of copy number gains and losses recapitulated findings from previous studies (Supplementary Fig. **1a–d**)  Supplementary Tables (PDF)

Genes (19): SLC12A3 CARD14 SERINC3 SCN2B SV2C GBP2 GSG1 OR2B2 NOMO1 AVIL ZC3H7B NUS1 IFI44 CWC25 SYNJ2BP OXR1 DPY30 USP15 SNAPC4
Column: 41388_2019_868_MOESM2_ESM.xlsx-Supplementary_Table_1-Unnamed_208
Caption: frequency of copy number gains and losses recapitulated findings from previous studies (Supplementary Fig. **1a–d**)  Supplementary Tables (PDF)

Genes (21): PTGES3 CDCA3 SLC18B1 OR4M2 NR1H4 SLC39A9 SLC12A4 KIAA0930 NTAQ1 MFSD11 HMGXB3 SPTAN1 DSTN POLR3C TPSD1 ABHD1 GBP3 SCN4B OR12D3 ALKBH5 UNC13D
Column: 41388_2019_868_MOESM2_ESM.xlsx-Supplementary_Table_1-Unnamed_209
Caption: frequency of copy number gains and losses recapitulated findings from previous studies (Supplementary Fig. **1a–d**)  Supplementary Tables (PDF)

Genes (18): SLFN12 ADRM1 SDHD SLC16A10 TMEM14B ARHGAP26 UBE2W SELENOI QPRT RHNO1 STXBP1 GFI1 CYBC1 SH2B3 TXNIP TTC28 SNTB2 OS9
Column: 41388_2019_868_MOESM2_ESM.xlsx-Supplementary_Table_1-Unnamed_210
Caption: frequency of copy number gains and losses recapitulated findings from previous studies (Supplementary Fig. **1a–d**)  Supplementary Tables (PDF)

Genes (21): KLHL11 ATF7 RIOK1 AP4B1 GJA4 OGFR STXBP4 NRIP2 FSTL4 SURF1 ARPC3 CTXN2 FLVCR2 MCFD2 SRRM2 CAPN15 ST3GAL4 ARMC7 SPECC1L LAPTM4B RIPPLY2
Column: 41388_2019_868_MOESM2_ESM.xlsx-Supplementary_Table_1-Unnamed_211
Caption: frequency of copy number gains and losses recapitulated findings from previous studies (Supplementary Fig. **1a–d**)  Supplementary Tables (PDF)

Genes (18): CARHSP1 SIPA1 RBP5 SURF2 STRAP GPATCH2L ATP6V1E2 GJA5 DTNBP1 MRPS27 GCAT IRAK1BP1 TSFM CHMP6 SLC47A1 SPG7 UBE2C PHTF1
Column: 41388_2019_868_MOESM2_ESM.xlsx-Supplementary_Table_1-Unnamed_212
Caption: frequency of copy number gains and losses recapitulated findings from previous studies (Supplementary Fig. **1a–d**)  Supplementary Tables (PDF)

Genes (19): AHCYL1 CTDSP2 RHBDF2 GJA8 DIDO1 BAZ2A ORC6 SEPTIN8 CLVS2 SURF4 DHX57 RHOT1 SPN PGBD1 PPP4R3A CCDC77 PIP4P2 SLC3A2 CBX6
Column: 41388_2019_868_MOESM2_ESM.xlsx-Supplementary_Table_1-Unnamed_213
Caption: frequency of copy number gains and losses recapitulated findings from previous studies (Supplementary Fig. **1a–d**)  Supplementary Tables (PDF)

Genes (20): PPIP5K2 GJB3 ACRBP SLC39A4 PTPRT BTBD7 TP53TG3 PKDCC PLXNC1 SLN ADTRP NPTXR COPRS DHX40 TAAR9 GALNT6 MED22 FADS6 WDR3 SSTR5
Column: 41388_2019_868_MOESM2_ESM.xlsx-Supplementary_Table_1-Unnamed_214
Caption: frequency of copy number gains and losses recapitulated findings from previous studies (Supplementary Fig. **1a–d**)  Supplementary Tables (PDF)

Genes (21): RSAD2 SORL1 AP5M1 FN3KRP DUOXA2 H2AC12 TAAR1 SURF6 MTMR11 RNF41 RASSF8 SPSB2 GJB5 ACSL6 HID1 FAM222B SYBU PES1 TPSG1 PKIG SULT1A2
Column: 41388_2019_868_MOESM2_ESM.xlsx-Supplementary_Table_1-Unnamed_215
Caption: frequency of copy number gains and losses recapitulated findings from previous studies (Supplementary Fig. **1a–d**)  Supplementary Tables (PDF)

Genes (20): OGFOD3 CEP250 JADE2 STX4 H2BC12 TDP1 CRACR2A SYK MPHOSPH9 CBX7 GCLM ADAP2 MAN1A2 SPTBN2 TSEN54 CAPN13 INTS8 NCOA7 NXPH4 RAB26
Column: 41388_2019_868_MOESM2_ESM.xlsx-Supplementary_Table_1-Unnamed_216
Caption: frequency of copy number gains and losses recapitulated findings from previous studies (Supplementary Fig. **1a–d**)  Supplementary Tables (PDF)

Genes (20): GLUL CABIN1 ZNF750 RERG RNF24 C17orf58 SRPRA MLLT11 PRR4 SULT1A1 TAL2 HARS2 PAG1 HINT3 GDF11 TRIM15 TMEM186 UTP6 ZNF839 DRC1
Column: 41388_2019_868_MOESM2_ESM.xlsx-Supplementary_Table_1-Unnamed_217
Caption: frequency of copy number gains and losses recapitulated findings from previous studies (Supplementary Fig. **1a–d**)  Supplementary Tables (PDF)

Genes (20): SULT1A3 MILR1 ACKR5 RXYLT1 IFI44L GSDMB PLCZ1 NUP85 SSRP1 GNAI3 SPATA7 B3GAT2 HNRNPLL PRAME POM121L2 SH2B1 GSDMC OTP TEK HRH3
Column: 41388_2019_868_MOESM2_ESM.xlsx-Supplementary_Table_1-Unnamed_218
Caption: frequency of copy number gains and losses recapitulated findings from previous studies (Supplementary Fig. **1a–d**)  Supplementary Tables (PDF)

Genes (19): SSBP2 CNPY2 NT5C1B ST14 PXMP4 FOXQ1 SDHAF4 ACTR10 MYO15B TBC1D10B COPZ1 GNAT2 JPH1 SLC16A8 SEPTIN4 TESK1 PLXDC1 DNAJB4 TAT
Column: 41388_2019_868_MOESM2_ESM.xlsx-Supplementary_Table_1-Unnamed_219
Caption: frequency of copy number gains and losses recapitulated findings from previous studies (Supplementary Fig. **1a–d**)  Supplementary Tables (PDF)

Paper: PMC6756070 (part 3 of 7)
